Source: Rummagene, which extracts columns of genes from supplementary tables. Genes are given as human symbols even where the study used another organism, and not in the table's order.

Genes (43): SP100, TERF2IP, SENP7, THOC1, PIF1, SMC5, BAZ2A, CTC1, MORC3, TCEAL7, THOC6, HNRNPK, RAD51AP1, SNAI1, NUCLEOLIN, ORC3, DAXX, NSMCE2, FANCD2, RAD50, TERT, SENP5, RAP1A, THOC5, TERF1, SENP3, SMC6, DEK, TEN1, NBN, KLF2, THOC2, ARID1A, THOC3, DNA2, SENP1, BLM, NSMCE4A, MRE11, TERF2, HMBOX1, NSMCE3, ATRX
Column: 41598_2024_81129_MOESM1_ESM.docx-1-Table_S2_ALTRGs

Genes (43): H4C4, BRCA1, TINF2, RAD52, H4C12, ZNF827, RECQL5, TOP3A, H3C11, IDH1, H4C11, RPA2, PCNA, RB1, H4C5, FANCM, ACD, H4C6, REV1, H4C2, RFC2, RECQL4, SMARCAL1, NR2F2, RECQL, H3C8, H3C10, H4C14, H4C3, WRN, ARX, ERBB2, H3C2, H4C8, MYC, RPA1, RBBP8, H4C13, RFC1, ASF1A, H4C1, RAD21, POT1
Column: 41598_2024_81129_MOESM1_ESM.docx-1-Table_S2_ALTRGs_1

Genes (43): ATR, LRATD2, TP53BP1, SWI5, POLL, TOP3B, H2AX, LRATD1, H2AC1, TOP2B, NR2C2, UBE2D3, RPA3, PIAS4, TCP1, H2BC1, ERCC4, H3-3A, SUV39H2, FEN1, POLH, PDX1, SNRPB, BRIP1, ATM, CBX3, TOP1, KMT5B, H4C16, H4C15, TLK2, KMT5C, SUV39H1, MXD1, SNRPD3, TLK1, HIRA, H2BC3, YBX3, BMP7, TOP2A, DMRT2, ASF1B
Column: 41598_2024_81129_MOESM1_ESM.docx-1-Table_S2_ALTRGs_2

Genes (43): TAF9, NFATC1, TRIM28, PPARG, POU5F1, DNMT1, ATRIP, BARD1, UBR5, UPF1, REST, TEP1, FAAP100, UBE2I, PARP2, RFC5, BRCA2, BCL11A, SUMO2, BCCIP, ATF6, TFAP2C, CDKN1A, XRCC6, PINX1, TRIP13, PML, ZBTB9, FOSL1, APEX1, RELB, MYOCD, SUMO1, XBP1, RFC4, KLF9, TBX2, HDAC7, APLF, PIN1, USF2, UIMC1, RTEL1
Column: 41598_2024_81129_MOESM1_ESM.docx-1-Table_S2_ALTRGs_3

Genes (43): CBX1, CERK, CAMK2G, CLSPN, CREBBP, TOPBP1, RYK, CHFR, ROCK1, PCK1, RPS6KB2, CTDP1, DCLRE1B, SRC, CCT4, SEPHS2, RAPGEF3, CEP164, ZSWIM7, DCLRE1A, CHTF18, WRNIP1, DCLRE1C, CCT7, MAP4K3, DNMT3A, TAL1, VDR, CCT5, DNMT3B, CBX5, FAAP24, BHLHE40, CTBP1, CEBPB, MAP3K5, PI4K2B, ZBTB48, CCT2, MAPK8, CARM1, SPHK2, AR
Column: 41598_2024_81129_MOESM1_ESM.docx-1-Table_S2_ALTRGs_4

Genes (42): MAZ, FOXD2, FANCF, MZF1, UPF2, FOXL2, ERCC5, FANCG, FOXO3, FANCI, GEN1, ACAD10, EXO1, ATF1, MEN1, GMNN, GNL3, MAD1L1, HNRNPC, FANCB, NADK, MBD2, EID3, FANCC, ERCC1, ERCC3, FANCA, FOSB, EME1, ATF2, RFC3, E2F1, HAT1, CEBPA, NFX1, FOXK1, FANCE, ERCC2, UPF3A, AHR, JUNB, HDAC1
Column: 41598_2024_81129_MOESM1_ESM.docx-1-Table_S2_ALTRGs_5

Genes (43): HELZ, NR1H3, IKZF1, HNRNPA1, LIG4, HMGB1, INO80C, KDM4A, WT1, LSM11, KDM1A, TP73, SLX1A, KDM4C, SP3, ZBTB16, JUN, SP1, IRF1, HUS1, ISG20, KDM4B, HNRNPU, PURA, NSMCE1, ZEB2, KMT2A, TCF7, USF1, LIG1, HDAC2, KAT2B, TP53, HDAC3, HDAC4, SIRT2, DOT1L, LIG3, GNL3L, ISG15, FOS, KAT2A, CERS1
Column: 41598_2024_81129_MOESM1_ESM.docx-1-Table_S2_ALTRGs_6

Genes (43): MUS81, NABP1, MLH1, H3C4, MCM2, XRCC3, NABP2, LRWD1, ZNF208, NFKB2, XRCC5, MSH6, H3-4, MSH3, MCM6, HNF4A, MSH4, MXI1, MCRS1, MCM5, MCM7, XRCC2, LRIF1, MSH5, MDC1, XRCC4, H3C6, ACYP2, MCM4, H3C3, TSPYL6, MUTYH, REL, FOSL2, GTF2B, MCPH1, MYF5, MCM3, H3C1, MYOG, MPHOSPH6, H4C9, MYF6
Column: 41598_2024_81129_MOESM1_ESM.docx-1-Table_S2_ALTRGs_7

Genes (42): STN1, NAT10, SGO1, SP110, ABRAXAS1, ORC2, NHEJ1, FBH1, ORC6, RIF1, RMI2, H3C7, EPAS1, CTCF, SUMO3, POLD2, MACROH2A1, ORC4, SEM1, PIAS1, SIRT6, SFR1, NDC80, RMI1, STAG2, PARP1, EGR1, PMS1, RNF8, ORC5, POLD1, PARP4, POLA2, STAG1, SIRT1, SLX4, POLA1, ORC1, POLD3, PALB2, NRIP1, MACROH2A2
Column: 41598_2024_81129_MOESM1_ESM.docx-1-Table_S2_ALTRGs_8

Genes (42): POLE2, RAD18, PPP1CB, POLD4, PRKDC, POLE, POLE4, PPP1CC, SMC3, PRMT2, RAD54B, SMC1A, RAD51D, HRG, PPP1R10, PRIM2, PPP1CA, SMG5, SMG7, RAD1, RAD54L, RINT1, SMAD3, PRMT6, PITX1, RAD17, RAD51, RUNX2, PRMT1, PRIM1, RAD51B, PRMT5, ZSCAN4, POLE3, SMCHD1, SMG6, POLM, RAD51C, RAD23B, CNOT12, PRMT3, RAD9A
Column: 41598_2024_81129_MOESM1_ESM.docx-1-Table_S2_ALTRGs_9

Genes (12): FOSL2, WT1, ISG15, CEBPA, ERBB2, JUN, FOSB, MCM6, H3C3, CAMK2G, SPHK2, H4C8
Column: 41598_2024_81129_MOESM1_ESM.docx-4-mRNA_mRNA

Genes (10): FOS, CEBPA, AR, CEBPB, TEAD4, CREB1, EP300, ELF1, FOXA1, CTCF
Column: 41598_2024_81129_MOESM1_ESM.docx-4-TFs

Genes (15): EGR1, NRF1, CTCF, EP300, USF1, FOXA1, ETS1, FOXA2, FOSL2, GABPA, FOS, ELF1, ESR1, JUN, ERG
Column: 41598_2024_81129_MOESM1_ESM.docx-4-TFs_1

Genes (15): POLR2A, YY1, TAL1, GATA2, GABPA, FOSL2, MYC, ERG, HOXB13, JUND, MAX, NRF1, FOXA2, JUN, FOXA1
Column: 41598_2024_81129_MOESM1_ESM.docx-4-TFs_2

Genes (14): RUNX1, JUND, GATA1, IRF1, STAT3, CEBPB, HNF4A, GATA2, MAX, FOXA1, MED1, SPI1, SRF, MYC
Column: 41598_2024_81129_MOESM1_ESM.docx-4-TFs_3

Genes (15): CREB1, RAD21, POLR2A, GABPA, RELA, NR3C1, JUND, CEBPB, BCL11A, JUN, GATA1, TAL1, TFAP2A, MAX, MYC
Column: 41598_2024_81129_MOESM1_ESM.docx-4-TFs_4

Genes (12): HNF4A, BCL3, RAD21, USF1, SMC3, MAX, NR3C1, MYC, SMARCA4, RUNX1, POLR2A, SPI1
Column: 41598_2024_81129_MOESM1_ESM.docx-4-TFs_5

Genes (12): USF2, RAD21, TP53, NRF1, TEAD4, GATA1, TAL1, STAG1, STAT3, TBP, FOXA2, SPI1
Column: 41598_2024_81129_MOESM1_ESM.docx-4-TFs_6

Genes (6): SPHK2, CAMK2G, FOSB, FOSL2, CEBPA, JUN
Column: 41598_2024_81129_MOESM1_ESM.docx-5-mRNA

Genes (805): ITGB8, KLF4, TSPYL2, KL, ISG15, ID4, ABCB11, THBS1, TBX15, INPP1, FNDC3B, GADD45B, PRKAB2, FAP, PLCD1, PAK1IP1, ACSF2, ITGA8, MAMDC4, ERN1, CSAD, MAP3K8, MICA, UTP15, SCGB3A1, PLSCR4, FBXO8, ACE2, ELL, CRYAA, SULF1, TNFRSF10D, FOXC1, NTRK2, BATF3, GPAM, FDFT1, EDN1, APLNR, GUCA2B, WNT5A, MAST4, IFIT3, CD52, IP6K3, GPM6B, XKR4, VIL1, PPL, DHODH, ABHD8, IL1RN, UST, JUN, MMRN1, CORO1A, GCK, MOGAT2, DHRS9, PRAMEF10, RTP3, CYP7A1, FPR3, BCAR3, ABHD18, SLC22A7, MEP1B, SCN7A, FAM9B, FAM107A, ZFP36, CENPV, CPOX, MYH11, SOD3, SLCO1A2, NPW, SSX1, CDC42EP3, NPTX2, H2AC6, CCT8L2, EGR1, ALDOC, FASN, MCM2, URB2, IDO2, GRM8, DAO, EPSTI1, TGFBR3, B4GALT1, RAPGEFL1, NCAM2, VPS37D, TNR, GSDME, CEBPD, GJA1, ZFAND5, FJX1, CENPK, SLC12A1, CCDC68, MOGAT1, SLC15A1, PTTG1, KANK4, RAX2, CXCL11, TUFT1, D2HGDH, SMO, PCDHB5, ACBD4, SQLE, SOCS1, ZNF597, PLEKHH3, ASPM, CEACAM6, MSX1, LRRC19, CAMK2G, TKFC, NOL4, TOR3A, CCL8, MYORG, RAB26, PTGS2, TYMS, UNC93A, CX3CR1, PDLIM3, PNRC1, BTN3A1, PROZ, ARL4D, CADM2, TCF7L1, PPP1R3C, PLAAT2, BRCA1, H2BC21, EPHA1, CLTRN, IRS2, NR4A1, INHBB, LRRC3, PLCG1, CAV1, CLC, SDK2, PNPLA3, BCO1, EGR3, HBB, PTGER2, ARL14, CLCF1, ANKRD29, UNC119, SLC45A3, MYOM1, DNAJC12, SORCS2, SLC23A1, SERPINB9, MAL2, SOCS3, GADD45A, LIN7B, SLC6A12, TRIM14, ABL2, RET, TTC31, PLAT, ALPK2, CASP1, PIGW, GNL3, SHD, HS3ST3B1, IL2RG, ADAMTS4, TRAM2, THADA, SLC22A25, KIAA0040, SLC25A34, NPL, CABLES1, GRAMD4, CCDC62, TIPARP, BBOX1, AGTR1, LPL, CSTA, LHPP, SLC29A1, ISM1, AACS, TCIM, ZNF805, EEFSEC, SELENOO, FOXO1, LPAR1, BOK, TFAP4, TNIP3, PRRG2, CCL2, SLC25A12, SLC33A2, DBP, GINS2, B4GALT5, ENO3, C1QA, IDI1, UBE2T, RAPH1, OGG1, EFHD1, EXT1, ADAMTS1, PMP2, GCNT3, SV2B, DEPP1, CTCFL, FOSL2, EDAR, UMPS, RABGAP1L, OGN, FUNDC2, KCNJ10, NFKBIZ, NUDT16L1, STEAP4, SPSB1, RALGPS1, PRKAA2, SOCS2, SRF, SLC11A1, SOX11, BAG1, RPS6KA1, PPP1R3B, ARHGEF16, PLP1, ACP5, CAMTA1, NR4A2, ACOT12, MYO7A, SIPA1L2, GABPB2, CLEC1A, TNFAIP6, TUBG1, ERBB2, CFHR4, DSEL, HCN3, NPM2, FOSB, APOLD1, CXCL13, MID1IP1, SLC16A7, GADD45G, MCAM, OPTN, ING4, AKR1B10, ALDH1A3, ADGRL4, C21orf91, PPP1R16A, CRYAB, PKLR, TMEM268, BCL6, ICA1, CYP2D6, ADRB2, ZDHHC2, REEP4, FMO1, UNC13B, NAMPT, LONRF3, DGAT1, RGS4, CXCL10, OPRPN, DIPK2A, SGCB, RAMP1, JUNB, TP53I3, IGFBP2, TMEM169, SEC14L3, SLC7A1, IRX2, APOL3, IGSF9, OLFML2A, HAS1, GFPT2, HAS2, GPNMB, MOCOS, MLF1, KLF6, TSPAN3, ROGDI, FLRT3, TSPAN13, CFAP69, FRAT1, ONECUT1, THBD, HPRT1, IGFBP1, KLHL15, MB, RSAD2, DHX58, IL2RB, RRP12, CD24, TRIP6, MTMR4, S100A14, ELN, LRG1, ANKS4B, ZNF100, DGLUCY, ATF3, PELI1, CACNA1H, KIF12, DCT, HLA-DMB, MVD, SLC25A42, RRS1, KLRB1, PM20D2, EPHA2, S100P, SNX10, IFI27, NOCT, GALT, INHBE, BYSL, ANXA13, MUC17, SLC25A25, TM4SF1, ETS2, FNDC5, ANGPTL4, APOF, ZNF165, PAQR7, KCNE4, TBC1D24, ITGA2, KCNK1, RAB27A, DNAH5, ATP2B4, NUSAP1, TMEM45B, CLRN3, COPZ2, ARID5B, CXCL9, ZWINT, CHL1, METRN, B3GAT1, FAABTP, ARMCX6, SLC5A9, RASGEF1B, COMT, STARD10, BAZ1A, DIP2C, HSPA13, TCAP, LGALS4, TGFB3, GEM, TIPE3, HAPLN4, RNF43, KLF5, THRSP, GPX2, BMAL1, SLITRK3, MCM5, FREM2, ELF3, PRKCE, LATS2, TNFSF14, FILIP1L, SPATA18, IL32, MAPK4, IFIT2, MYL6B, YPEL2, MTUS1, TEF, ADCY10, RAD51AP1, FGFR1, FAT1, SRD5A2, UGT2A3, ITGB7, RETREG1, TACC3, ADCY7, CDH15, CIMAP1C, SLC17A4, MACROH2A2, CAPG, FADS2, FBXO27, FAM43B, TEDC1, MAP1LC3C, AMOT, COQ10A, PIK3R2, LGALS1, SIGIRR, SULF2, SLC6A13, PPP1R15A, OXT, ENHO, CHORDC1, SERPINB2, MPV17L, CUEDC1, EEF1A2, HDC, TMEM98, LYAR, TP53BP2, ZFTRAF1, HDHD3, LIF, SPRY4, CYB5R2, REEP6, NNMT, RBBP9, SLC7A2, CPN1, PPIF, PDGFRB, HPGD, USP18, HIVEP1, SLC12A8, GLTPD2, ELFN1, SGCE, AGPAT2, MYADM, ANGPT2, BCL2L11, FRMD6, TREH, CISH, TUBB6, MTHFD2L, THUMPD2, SDC4, TFRC, SPP1, DBI, CNTNAP2, C9orf72, TMEM64, RALGDS, MYC, MAMDC2, MCM6, LY86, ATF5, GPR88, ALDH3A1, NOP58, STC1, RGS1, TLR3, GATA6, RNF152, FOS, NSDHL, ROM1, SYT7, CCN1, PPP2R2A, PIM1, SLC38A2, SPTLC3, ATP6V0D1, SLC16A1, WT1, AASS, GAS6, CFL2, COL5A3, ZNF507, RPF2, GPR3, H4C8, SIK1, ACSL4, MBTD1, TIFA, TMPRSS2, TLR7, MTHFD2, AMD1, MKX, NKRF, DHCR7, FICD, CHAF1A, BACH2, RBP5, PPARGC1A, HOMER1, TMPO, AOAH, VPS37B, CD151, H6PD, POLR1B, GFRA3, UCK1, CBLN3, RCAN2, KLF11, FOSL1, LRP4, NFIL3, RASL10B, IVNS1ABP, ZNF674, CRISPLD2, STMN2, H3C2, RHOB, NHSL3, ARL5B, ZNF121, RGS2, TK1, ADSS1, CCL5, AVPR1A, ATP6V0E2, MIDN, ETNK1, LDLR, F3, FBLN1, H3C3, ABCE1, CKS2, LCMT2, FRMD7, CACNG2, TBC1D7, MPND, DEFB1, ITPRIP, GBP5, CEBPA, WIPI1, NUPR1, P4HA1, ZNF331, FLNC, PLSCR1, IL1RAP, GPD1, CSRNP3, SEC14L4, CDH19, CDK5RAP2, PPRC1, LGALS3BP, PTPRH, C19orf25, FBXO45, MAFF, UCP2, SREBF2, CREB3L3, PTPRCAP, SLC68A1, POLR2L, EIF5, EMP1, CCDC9, CPEB3, STIMATE, PEG10, MAFB, IGF1, PPIL4, OAS3, CA12, BACH1, GPRC5A, IRAK3, LRRC31, ACSS2, SPINT2, SHBG, CD247, RGMB, ABCG8, TNIK, SNORC, ORAI3, DTL, TMEM154, DAND5, EPOP, DHRS7, CYP4F22, RND3, KRT222, FGF14, CNN1, MVK, HLA-F, DNMT3L, DENND4A, PEPD, NPC1L1, ARSK, CMYA5, HELB, OAS2, SPHK2, PSMB9, TM6SF2, C3orf18, NUP50, SLC22A11, MGP, PRAP1, ODAD1, CD3G, DUSP10, ARMC6, SDS, SMAD6, IL4R, LMOD1, ITPK1, RBPMS, OSMR, TRPC1, LSS, PIM3, DPYSL3, NALCN, CRY1, OAS1, AMDHD1, CPA4, CHAC1, KIF22, TACSTD2, TMEM63A, PRIMA1, RASL11A, PHLDA1, DENND2D, CD19, HHAT, C2CD4B, SLC19A1, VEGFC, OLFM2, MMAB, SHARPIN, ASIP, MIOX, MAP1LC3B, TUBG2, NEDD9, HSPB6, ADAM19, STON2, PELI2, PITPNM2, DGAT2, HBEGF, RBMS1, CKAP2, CLSTN2, MYL5, TREM2, IFI6, RND1, SCRN2, H1-5, SERTAD1, SOX3, PLEKHG6, DHRS13, STAP2, ACTG2, RFPL1, KYAT1, EPS8L2, PFKFB3, ANK2, SGMS2, BLNK, GRIA3, IL33R, DDX21, SAMD5, IER3, MAB21L4, FABP4, TBX10, TRIB1, EGFLAM, MYBPH, CCNT1, DNAJC27, SLC19A2, NINL, SLC2A3, CD48, HORMAD2, RASD1, CDC37L1, NFE2, TM7SF2, CXCL2, NAGS, PTX3, ATP1B3, PIGR, TSC22D2, CHIC2, ACVR2B, NCOA7, CHRDL1, TMEM9, TTC39B, NDC80, LRIG3, RANBP2, PDE11A, CLGN, MPZL2, NOS1AP, SLC16A14, SCD, ME1, CD274, SIRPA, FCAMR, HAL, RASSF4, ACTA2, EBP, IL6, HMGCS1, CYP2C19
Column: 41598_2024_81129_MOESM1_ESM.docx-7-Unnamed_0

Paper: PMC11621558
